Paper: PMC5931554
Source: Rummagene, which extracts columns of genes from supplementary tables. Genes are given as human symbols even where the study used another organism, and not in the table's order.

Column: 41598_2018_25205_MOESM2_ESM.xlsx-ALL-FemaleOnlyDEGs-Gene_ID
Caption: both type I and type II pathways were predicted to be activated (Supplementary Fig. **S3**)  Supplementary Table S3
Genes (236): ASB3 JMJD8 VCF1 PEPD HSD17B8 B3GALT6 GPR62 SIGMAR1 EPHB2 MTRF1 UBE2M MRPS15 PKHD1 BKGD LYZL4 TIGD5 TBP MRPS10 TM2D3 WNT2B MMUT CAGE1 SGSH CREB1 SQLE PARP14 LHFPL2 ASNSD1 SKP2 RTN4RL2 DUSP12 IQCF5 AARS1 MAN2B1 PJA1 SKIDA1 NOAZFP WNT10B TMEM164 EPOR NUDCD2 TESC NEK9 MTFMT DPH7 CHCHD2 AGER SPATS2 SPATA20 RGS3 RERE TACC1 CTTNBP2NL KIF24 NECTIN1 ZDHHC5 ARMCX6 GEMIN2 CPAP SYNE2 PDCD4 GALNT14 ICOSLG PRSS33 SLC6A14 KATNBL1 SLC30A4 IL7R THUMPD2 MRPL57 SPRING1 PIGV RPA3 CSTF2 NLRC5 CENPQ SMAD5 CTSW HOXA7 RABGEF1 KCNAB3 XK LIMK2 NNT EIF2AK2 SAYSD1 TRANK1 PARP15 MNAT1 CRTC2 ZNF428 STX18 GBP5 PHACTR1 GPR18 CCNT2 HIBADH ALG8 MRPL2 MIOX PARP9 TOR1A HTATSF1 ZNF736 ARL6 ORC6 RAB33B NDUFAF2 ACP6 LY96 RAD51B UPRT CTBP2 TMEM106C ZNF142 SFT2D1 ARL4D TRAT1 TMEM185B GAS2L2 PLAC8L1 IFIT2 EAF1 BARHL1 RAC1 FAM170B VCAN EXOC5 DNAJC4 SEC22B CHIC2 ALG10 AGGF1 CAMLG GPATCH11 ZSWIM1 NOD2 MOV10 TADA2B WNT8B SEPSECS SKIC8 FBXO32 XPA SH3BP4 PRDX2 SF3A3 PTK7 ARMC7 LVRN TTI2 TRMT5 NFKB2 RNF213 NXPE1 CACNA2D1 NDUFA10 FPGS CCDC90B ZCCHC2 C2orf69 DIS3L2 CCNB1 FBXL15 COL25A1 TPGS2 SLFN5 USP53 NLN MSMB ENG VPS4B SYPL1 APOL6 SIGLEC15 UBE2D4 VWA7 TBX18 TMED5 IFIT5 MED24 RINL TMEM127 ADORA1 SERPINE2 MRTO4 GPR152 LIN37 MSH2 PDK3 METTL18 MID1 OR10D3 ZSWIM3 TASP1 CIBAR2 TVP23C IVNS1ABP CDKN2D SCUBE3 PLAAT2 TOMM40L SLC9A7 UBE2V1 PDGFRB RTN4RL1 STAT1 DNAJC17 IDUA JCAD CGRRF1 MRPS16 TEX14 SBK2 TRIM36 NCDN TRIM26 BIRC2 LYPD6 ACTL9 PGAM1 ISL1 KCNAB1 TRPV6 RPL7L1 UCHL1 PCGF1 DNAJA3 CEACAM8 TUSC2 MITD1 NOTO IFI16 SLC30A5 MBLAC2 YTHDF2

Column: 41598_2018_25205_MOESM2_ESM.xlsx-D2_FemaleOnlyDEGs-Gene_ID
Caption: both type I and type II pathways were predicted to be activated (Supplementary Fig. **S3**)  Supplementary Table S3
Genes (217): WNT8B ZDHHC5 SLC9A7 DPH7 HTATSF1 TRIM36 PDGFRB MRPS10 PRSS33 ISL1 AGER NDUFA10 THUMPD2 NOTO VWA7 ARL6 ARMC7 MAN2B1 MRPS15 KCNAB1 ASB3 CTTNBP2NL VPS4B TESC STAT1 PCGF1 TMEM185B TEX14 ACP6 RTN4RL1 XK TMEM106C SIGMAR1 MED24 TMED5 B3GALT6 SPRING1 VCF1 TBX18 KIF24 NXPE1 ZSWIM3 RGS3 SGSH SKIDA1 BKGD MRPL2 CCDC90B LY96 PLAAT2 NLN FBXL15 ICOSLG ALG10 IFIT5 NECTIN1 STX18 USP53 DIS3L2 RABGEF1 BIRC2 ADORA1 JCAD KCNAB3 TVP23C SIGLEC15 MITD1 ARMCX6 NOAZFP PGAM1 SERPINE2 HOXA7 SPATS2 RNF213 SMAD5 WNT10B LIN37 MTFMT PARP15 TMEM127 PTK7 RINL LYZL4 TOMM40L CSTF2 AARS1 LHFPL2 MRPL57 ZSWIM1 GEMIN2 MBLAC2 EPHB2 SKP2 NNT PIGV YTHDF2 PDCD4 GPR152 NFKB2 GAS2L2 PARP9 TUSC2 RAC1 JMJD8 SYPL1 PJA1 HIBADH MRTO4 CENPQ PDK3 CREB1 IDUA DUSP12 SBK2 RPL7L1 DNAJC17 COL25A1 TMEM164 ORC6 WNT2B NUDCD2 MSMB CAMLG TBP UBE2D4 TM2D3 NEK9 CCNB1 ARL4D CEACAM8 KATNBL1 SLC30A4 DNAJA3 DDX60 RAD51B RIGI GPATCH11 HSD17B8 TIGD5 SYNE2 ALG8 SF3A3 CHCHD2 SQLE ACTL9 SLC6A14 MSH2 MID1 SH3BP4 NCDN C2orf69 SEC22B TPGS2 ZNF428 AGGF1 ASNSD1 MMUT SAYSD1 DNAJC4 UCHL1 CDKN2D UPRT EAF1 SEPSECS METTL18 FPGS SFT2D1 CGRRF1 OR10D3 UBE2V1 RTN4RL2 MTRF1 IQCF5 XPA NOD2 CRTC2 SPATA20 MIOX NDUFAF2 CTBP2 RAB33B EPOR CPAP SKIC8 EXOC5 TASP1 TTI2 PEPD FBXO32 PHACTR1 CAGE1 BARHL1 LIMK2 PLAC8L1 SLC30A5 PRDX2 TRMT5 TACC1 CACNA2D1 MRPS16 IVNS1ABP CCNT2 GPR62 ZCCHC2 ZNF142 TOR1A SCUBE3 TADA2B GPR18 ZNF736 CHIC2 LVRN TRIM26 MNAT1 FAM170B UBE2M RPA3

Column: 41598_2018_25205_MOESM2_ESM.xlsx-D7_FemaleOnlyDEGs-Gene_ID
Caption: both type I and type II pathways were predicted to be activated (Supplementary Fig. **S3**)  Supplementary Table S3
Genes (28): TRPV6 IFI16 PKHD1 RIGI RNF213 STAT1 RERE ENG PARP9 LYPD6 GBP5 PARP15 IFIT5 GALNT14 EIF2AK2 MOV10 ZCCHC2 IL7R TRIM26 PARP14 TRANK1 APOL6 CIBAR2 DDX60 NLRC5 IFIT2 TRAT1 SLFN5
